Paper: PMC12484827
Source: Rummagene, which extracts columns of genes from supplementary tables. Genes are given as human symbols even where the study used another organism, and not in the table's order.

Column: 41467_2025_63796_MOESM4_ESM.xlsx-Fig_1a-Unnamed_2
Genes (55): ABCC2, ABCG2, ACHE, ADAMTS15, ANXA9, BMP2, BTN3A1, CD163, CD207, CD276, CLEC4C, CLSTN3, CTSB, DUOX1, DUOX2, ELANE, EMP2, ENO1, EPHB2, FCGR2B, FZD1, GPC5, HHLA2, HSPA5, ICAM1, IGSF5, ISLR2, ITGB5, JAM2, LAG3, MXRA8, NDP, OSMR, P4HB, PDGFA, PDIA4, PLAUR, PSG1, PXDN, RAET1E, RTP2, SCNN1B, SDC1, SEMA7A, SERPINA5, SLC1A3, SLC34A1, SLC4A3, SLC9A1, THBD, TNFRSF13C, ULBP2, VTCN1, WIF1, WNT5A

Column: 41467_2025_63796_MOESM4_ESM.xlsx-Fig_3a-TCGA_BMP_signaling
Genes (95): ABL1, ACVRL1, ARK2C, BAMBI, BMP4, BMPER, BMPR2, CDH5, CER1, CHRD, CHRDL1, CRB2, CRIM1, CTDSPL2, DAND5, DKK1, DLX1, ENG, FBN1, FBXL15, FKBP8, FOXD1, FST, FSTL1, FSTL3, FZD1, GATA4, GATA6, GDF2, GDF3, GDF5, GPC3, GREM1, GREM2, HES1, HES5, HIPK2, HOXA13, HTRA1, HTRA3, ILK, ITGA3, KDR, LEMD2, LEMD3, LRP2, MSX1, MSX2, NBL1, NEO1, NOG, NOTCH1, NOTCH2, NUMA1, PCSK6, PELO, PPARG, PPM1A, RBPJ, RBPMS2, RGMA, SCUBE3, SFRP1, SFRP2, SFRP4, SFRP5, SKI, SKIL, SMAD2, SMAD4, SMAD6, SMAD7, SMURF1, SMURF2, SORL1, SOST, SOSTDC1, SOX11, SULF1, TBX20, TFAP2B, TMPRSS6, TNFAIP6, TOB1, TRIM33, TWSG1, UBE2D1, UBE2D3, UBE2O, VWC2, VWC2L, WNT1, WNT5A, XIAP, ZNF423

Column: 41467_2025_63796_MOESM4_ESM.xlsx-Fig_3a-TCGA_Notch_signaling
Genes (32): APH1A, ARRB1, CCND1, CUL1, DLL1, DTX1, DTX2, DTX4, FBXW11, FZD1, FZD5, FZD7, HES1, HEYL, JAG1, KAT2A, LFNG, MAML2, NOTCH1, NOTCH2, NOTCH3, PPARD, PRKCA, PSEN2, PSENEN, RBX1, SAP30, SKP1, ST3GAL6, TCF7L2, WNT2, WNT5A

Column: 41467_2025_63796_MOESM4_ESM.xlsx-Fig_3a-TCGA_SHH_signaling
Genes (35): ACHE, AMOT, CDK5R1, CDK6, CELSR1, CNTFR, CRMP1, DPYSL2, ETS2, GLI1, HEY1, HEY2, L1CAM, LDB1, MYH9, NF1, NKX6-1, NRCAM, NRP1, NRP2, OPHN1, PLG, PML, PTCH1, RASA1, RTN1, SCG2, SHH, SLIT1, THY1, TLE1, TLE3, UNC5C, VEGFA, VLDLR

Column: 41467_2025_63796_MOESM4_ESM.xlsx-Fig_3a-TCGA_WNT_signaling
Genes (297): ADNP, AMER1, AMER2, AMER3, AMFR, ANKRD6, APC, APC2, APOE, ASPM, ATP6AP2, AXIN1, AXIN2, BAMBI, BCL9, BCL9L, BICC1, BMP2, BTRC, CAPRIN2, CAV1, CBY1, CCAR2, CCDC88C, CCNY, CCNYL1, CDH2, CDH3, CDK14, CHD8, COL1A1, COL6A1, CSNK1A1, CSNK1A1L, CSNK1D, CSNK1E, CSNK1G1, CSNK1G2, CSNK1G3, CTDNEP1, CTHRC1, CTNNB1, CTNNBIP1, CTNND1, CTNND2, CYLD, DAAM2, DAB2, DAB2IP, DACT1, DACT3, DAPK3, DDIT3, DDX3X, DISC1, DIXDC1, DKK1, DKK2, DKK3, DKK4, DKKL1, DLX5, DRAXIN, DVL1, DVL2, DVL3, EDA, EDN1, EDNRA, EDNRB, EGF, EGFR, EGR1, EMD, EXT1, FAM53B, FERMT1, FGF10, FGF2, FGF9, FGFR2, FOLR1, FOXD1, FOXO1, FOXO3, FRAT1, FRAT2, FRMD8, FRZB, FUZ, FZD1, FZD10, FZD2, FZD3, FZD4, FZD5, FZD6, FZD7, FZD8, FZD9, G3BP1, GATA3, GID8, GLI1, GLI3, GNAQ, GPC3, GPC5, GPRC5B, GREM1, GSK3A, GSK3B, GSKIP, HDAC1, HECW1, HESX1, HHEX, IFT20, IGFBP1, IGFBP2, IGFBP4, IGFBP6, ILK, INVS, ISL1, JRK, JUP, KANK1, KLF4, KPNA1, KREMEN1, LATS1, LATS2, LEF1, LGR4, LGR5, LGR6, LIMD1, LMBR1L, LRP4, LRP5, LRP6, LRRK1, LRRK2, LYPD6, LZTS2, MAD2L2, MAPK14, MCC, MDK, MESP1, MKS1, MLLT3, NDP, NFKB1, NID1, NKD1, NKD2, NKX2-5, NLE1, NOG, NOTCH1, NOTUM, NPHP3, NPHP4, NR4A2, NRARP, OTUD5, PFDN5, PIN1, PLEKHA4, PPM1A, PPM1B, PPM1N, PPP1CA, PRDM15, PRICKLE1, PSEN1, PTEN, PTK7, PTPRO, PTPRU, PYGO1, PYGO2, RAB5A, RARG, RBMS3, RBPJ, RBX1, RECK, RNF14, RNF146, RNF220, RPS12, RSPO1, RSPO2, RSPO3, RUVBL1, RUVBL2, RYK, SCEL, SCYL2, SDC1, SDHAF2, SEMA5A, SFRP1, SFRP2, SFRP4, SFRP5, SHH, SHISA3, SHISA6, SIAH1, SIAH2, SMAD3, SMAD4, SMURF2, SNAI1, SNAI2, SOST, SOSTDC1, SOX10, SOX13, SOX17, SOX2, SOX4, SOX7, SOX9, SPIN4, SRC, STK11, STK3, STK4, SULF2, TBL1X, TBL1XR1, TBX18, TCF7, TCF7L1, TCF7L2, TGFB1, TLE1, TLE2, TLE3, TLE4, TLE6, TMEM170B, TMEM196, TMEM198, TMEM278, TMEM64, TMEM88, TMEM9, TNKS, TNKS2, TNN, TPBG, TRPM4, TTC21B, UBAC2, UBE2B, UBR5, USP34, USP47, USP8, VCP, VPS35, VPS4B, WLS, WNK1, WNK2, WNT1, WNT10A, WNT10B, WNT11, WNT16, WNT2, WNT2B, WNT3, WNT3A, WNT4, WNT5A, WNT5B, WNT6, WNT7A, WNT7B, WNT8A, WNT8B, WNT9A, WNT9B, WWTR1, XIAP, YAP1, ZBED3, ZEB2, ZNF703, ZNRF3

Column: 41467_2025_63796_MOESM4_ESM.xlsx-Fig_4a_b-Fig_4a
Genes (13): FZD1, FZD10, FZD2, FZD3, FZD4, FZD5, FZD6, FZD7, FZD8, FZD9, ICAM1, RNF43, ZNRF3
